Paper: PMC4513238
Gene lists read by software from the paper's tables and supplementary files (Rummagene). Names were converted to human gene symbols, whatever the organism studied; row order is not kept.

Column: Table5.DOCX-0-GeneID
Caption: and those now included on some of the cancer-predisposition NGS panels offered clinically (Table **S5**)  List of 57 cancer-related genes evaluated for the 89 WES samples. The three columns denote binary presence or absence of these cancer pre-disposition genes in the various clinical NGS gene panels, the list of 56 ACMG-reportable genes and other genes selected based on our experience  Click here for additional data file
Genes (56): ABRAXAS1 AKT1 APC ATM ATR BAP1 BARD1 BMPR1A BRCA1 BRCA2 BRIP1 CDH1 CDK4 CDKN2A CHEK1 CHEK2 CTNNA1 FH FLCN GALNT12 GEN1 GREM1 HOXB13 MEN1 MLH1 MRE11 MSH2 MSH6 MUTYH NBN NF2 PALB2 PIK3CA PMS2 POLD1 POLE PRSS1 PTEN RAD50 RAD51 RAD51C RAD51D RB1 RET SDHB SDHC SDHD SMAD4 STK11 TP53 TP53BP1 TSC1 TSC2 VHL WT1 XRCC2

Column: Table10.XLSX-snv_tier1-geneList
Caption: Details on the Tier-1 mutations are found in Supplemental files Tier-1 SNV (Table **S10**)  Genetic details for all Tier-1 SNVs  Click here for additional data file
Genes (219): AADAC ABCA13 ABCA3 ABCB11 ABCB7 ABCC6 ABCG8 ACADSB ACSM3 ACTN3 AGGF1 AGTR2 AGXT2 AHI1 ALAS2 ALK AMACR ANKK1 ANO6 ANO7 AOAH APEX1 APOB ARL11 ASCC1 ASXL1 ATP2B4 AURKC BCAP31 BCO1 BRCA2 BTN2A1 C11orf65 C1R C9 CA8 CARD14 CARD9 CASP5 CASP8 CATSPER2 CCAR2 CCL26 CCNQ CD22 CD244 CD40 CD44 CDAN1 CEMIP2 CEP152 CERKL CFHR2 CFI CFTR CHD1L CHIA CKM CNDP1 CNTNAP4 COL6A5 COL8A2 COMP COQ2 CPA4 CPA6 CPAP CR2 CRYBA4 CTH CTSC CXCL12 CYP26B1 CYP2W1 CYP3A43 DARS2 DDHD2 DES DIP2C DNMT3A DOCK8 DPP6 DRD5 DYNC2H1 EDN3 EFCAB5 EFHC1 ERBB2 ESR2 ETHE1 EXO1 EYS FAM8A1 FANCD2 FCRL3 FEV FLG FREM1 FREM2 FUT6 G6PC2 GC GCKR GON4L GP2 GSTO2 GTF2H5 GUCY2C HADHA HBM HLA-B HLA-DQB1 HLA-DRB1 IFIH1 IFT140 IGF2 IQGAP3 ITGA7 ITGAE ITPR3 ITSN2 KIF5B KMT2C KNG1 KRT75 KRT83 LDLR LIPC LOXHD1 LPIN1 LTK MMP10 MMP8 MPO MS4A6A MSR1 MUC6 MYBPC3 MYH15 MYO1A MYO7A MYOC MYOF NAPRT NBAS NCAM1 NDUFV3 NEBL NME8 NOL3 NPC2 NPSR1 NT5C1B OBSCN OBSL1 OMG OPRK1 OR10C1 OTOGL P3H2 PAFAH1B3 PAPSS2 PCDHA10 PCK2 PCM1 PGM1 PIK3C2G PITPNM3 PIWIL3 PLCB4 PMM2 PNPLA1 POLR1C PRB4 PREPL PRF1 PRKDC PRPH PSCA PTPRZ1 RAD21 RAD52 RANGRF RASA1 RASGEF1B RNASEL RP1L1 SACK1H SEC23B SEMA3E SGCG SH3TC2 SHANK2 SIRT5 SLC10A2 SLC15A4 SLC26A5 SLC34A2 SLC37A4 SLC6A2 SLC7A10 SMAD3 SORL1 SPINK1 TAT TBC1D4 TBCE TLR2 TNFRSF10A TPH1 TPP1 TRIP11 TRPA1 TRPM2 TTF2 TTN TULP3 USH1C VWF

Column: fgene-06-00244.nxml--Gene_Name
Caption: known to have autosomal dominant expression (AD or AD/AR), there were 129 Tier-1 variants (7**3**)  AD genes or AD/AR genes with Tier-1 SNV and with Tier-1 INDEL genotypes for which there was a match (shown in bold) with phenotype in a Biobank participantSMAD3MSR1TULP3FLGCFHR5GJB2DSC2GJB4
Genes (8): CFHR5 DSC2 FLG GJB2 GJB4 MSR1 SMAD3 TULP3

Column: Table6.DOCX-0-Gene
Caption: genes did not have an apparent phenotypic match to the individual's medical record (Table **S6**)  AD genes or AD/AR genes that are either dominant or recessive, with Tier-1 SNV variants for which there was No match with phenotype (n = 55 examples)  Click here for additional data file
Genes (46): AADAC ALK ANO7 APOB ASXL1 BCO1 BRCA2 CARD14 CATSPER2 COL8A2 COMP CRYBA4 DOCK8 DPP6 EDN3 EFHC1 FLG FREM1 GON4L HBM KRT83 LDLR MSR1 MYBPC3 MYO1A NBAS NOL3 OBSCN PITPNM3 PLCB4 POLR1C PRPH RAD21 RASA1 RNASEL RP1L1 SACK1H SEMA3E SH3TC2 SLC6A2 TBC1D4 TRPA1 TRPM2 TTF2 TTN VWF

Column: Table12.XLSX-snv_tier2-GeneList
Caption: Genetic details for all Tier-2 SNV  Click here for additional data file
Genes (2045): A2M AAAS AARS2 AASS ABCA1 ABCA12 ABCA13 ABCA2 ABCA3 ABCA4 ABCA7 ABCB1 ABCB4 ABCB6 ABCC1 ABCC2 ABCC6 ABCC8 ABCC9 ABCD1 ABCD4 ABCG5 ABCG8 ABHD5 ABI3BP ABRAXAS1 ACACA ACACB ACAD9 ACADL ACADS ACADVL ACAN ACAT2 ACBD6 ACE ACLY ACO2 ACOX1 ACP2 ACR ACSF3 ACSM2B ACSM3 ACTN4 ACVR1 ACY1 ADA ADAM12 ADAM17 ADAM19 ADAM22 ADAMTS10 ADAMTS13 ADAMTS16 ADAMTS18 ADAMTSL3 ADAMTSL4 ADCY10 ADCY6 ADD1 ADGRG1 ADGRV1 ADH1B ADH4 ADIPOQ ADORA3 ADRA2B AFP AGA AGBL4 AGL AGRN AGT AGTR1 AGTR2 AGXT AHCY AHI1 AHNAK2 AHRR AHSG AIFM1 AIPL1 AIRE AKAP13 AKAP9 AKR1C3 AKR1C4 ALCAM ALDH16A1 ALDH3A2 ALDH4A1 ALDH5A1 ALDH6A1 ALDH7A1 ALDOB ALG1 ALG11 ALG13 ALG8 ALK ALMS1 ALOX15 ALOXE3 ALS2 ALX1 AMPD1 ANGPTL3 ANK1 ANK2 ANK3 ANKRD11 ANKRD26 ANKS1B ANO10 ANO3 ANO5 ANO6 ANO7 ANTXR2 ANXA11 ANXA5 AOAH AP3B1 AP4B1 AP4S1 APBA2 APBB3 APC APEX1 APH1B APOA4 APOB APOC1 APOD APOE AQP2 AR AREL1 ARFGEF2 ARG1 ARHGAP24 ARHGAP31 ARHGAP45 ARHGAP9 ARHGEF11 ARHGEF12 ARID1A ARID1B ARL13B ARNT ARPC3 ARSA ARVCF ASAH1 ASB10 ASCC3 ASCL1 ASL ASPM ASPN ASPRV1 ASTN2 ATF5 ATF6 ATIC ATL1 ATM ATP10A ATP10D ATP13A2 ATP1A3 ATP2A1 ATP2A2 ATP2A3 ATP2B4 ATP6V1B1 ATP7B ATP8B1 ATPAF2 ATR ATXN10 ATXN2 ATXN7 AURKA AVPR1A AVPR1B AXIN1 B3GNT3 B4GALT7 BAAT BAG6 BANK1 BARD1 BBS1 BBS12 BBS5 BBS7 BBS9 BCAT2 BCHE BCKDHA BCL11A BCO1 BCORL1 BCR BDKRB2 BEAN1 BFSP1 BFSP2 BHMT BICC1 BICD1 BIN1 BIRC5 BLK BLM BLMH BLTP2 BLTP3A BMP10 BMP15 BMP2K BMP4 BMP5 BMPER BMPR1A BMPR1B BNC2 BPI BRAP BRAT1 BRCA1 BRCA2 BRIP1 BSCL2 BSG BTD BTN1A1 BTNL2 BUB1 BUB1B C19orf12 C1QA C1R C1S C21orf91 C3 C3AR1 C4BPA C5 C6 C7 C8A C8B C9 C9orf72 CABIN1 CABP2 CACHD1 CACNA1A CACNA1C CACNA1D CACNA1E CACNA1F CACNA1G CACNA1H CACNA1S CACNA2D1 CACNA2D3 CACNA2D4 CACNB4 CADM1 CALCR CALHM1 CAMKK2 CAMP CAMTA1 CANT1 CAPN13 CARD14 CARD8 CARD9 CASP10 CASP8 CASQ2 CAT CBL CBX2 CC2D1A CC2D2A CCAR2 CCBE1 CCDC22 CCDC28B CCDC39 CCDC40 CCDC50 CCDC78 CCDC8 CCDC88C CCDC90B CCHCR1 CCM2 CCR3 CCR6 CCRL2 CD177 CD1E CD33 CD38 CD3E CD3G CD82 CDC6 CDH1 CDH12 CDH23 CDH3 CDH5 CDH8 CDHR1 CDK11A CDK5RAP2 CDKL3 CDKL5 CDON CDSN CEBPE CEL CELSR1 CEMIP CEP126 CEP164 CEP290 CEP57 CEP68 CES1 CFAP251 CFAP418 CFAP57 CFB CFH CFHR5 CFI CFLAR CFTR CHAT CHD6 CHD7 CHDH CHEK2 CHGA CHI3L1 CHIA CHIT1 CHL1 CHRM3 CHRNA5 CHRND CHRNE CHRNG CHST6 CHST8 CIAO1 CIZ1 CLCA2 CLCF1 CLCN1 CLCN2 CLCNKA CLCNKB CLEC4M CLMP CLN6 CLN8 CLOCK CLPS CLTCL1 CMA1 CNGA3 CNGB1 CNGB3 CNNM4 CNOT4 CNTN1 CNTN4 CNTNAP4 COCH COG1 COG4 COG5 COG7 COG8 COL10A1 COL11A1 COL11A2 COL12A1 COL17A1 COL18A1 COL1A1 COL1A2 COL4A3 COL4A6 COL5A1 COL5A2 COL6A2 COL6A3 COL7A1 COL8A2 COL9A1 COL9A2 COL9A3 COQ6 COQ9 CORIN CORO1A CP CPA4 CPA6 CPAP CPB2 CPLANE1 CPS1 CPT1A CR1 CRADD CRAT CRB1 CREB3L3 CRELD1 CRHR1 CRP CRPPA CRYBA4 CRYBB2 CRYBB3 CSF1R CSF2RA CSF2RB CSF3R CSGALNACT1 CSMD1 CSMD3 CSNK1D CSRP3 CSTB CTC1 CTDP1 CTH CTHRC1 CTNNA3 CTNS CTRC CTSB CTSC CTTNBP2 CUBN CUL7 CXCL16 CXCR1 CXCR4 CYBRD1 CYP11B2 CYP17A1 CYP1A1 CYP1B1 CYP24A1 CYP26C1 CYP27A1 CYP2E1 CYP2F1 CYP3A43 CYP4A11 CYP4F2 CYP4F22 CYP4F3 CYP4V2 CYSLTR2 D2HGDH DBH DCAF4 DCC DCDC2 DCLRE1C DCN DCP1B DCTN1 DCTN4 DDAH1 DDC DDHD1 DDR1 DDX20 DDX25 DEAF1 DEFB1 DENND2B DENND5A DES DGKD DGKE DHCR24 DHDDS DHTKD1 DHX16 DIAPH1 DIAPH3 DIP2A DIP2B DIS3L2 DISP1 DKK3 DLAT DLD DLG5 DLGAP2 DMBT1 DMD DMGDH DMP1 DMPK DMRT1 DMXL1 DNAAF1 DNAAF5 DNAH11 DNAH5 DNAH9 DNAJB2 DNAJC6 DNASE1 DNM1 DNMT1 DNMT3A DNMT3B DNMT3L DOC2A DOCK3 DOCK5 DOCK6 DOCK8 DOCK9 DOK7 DOLK DPP3 DPP6 DPYD DPYSL2 DRD1 DRD2 DROSHA DSC3 DSCAM DSG2 DSG4 DSP DST DTNBP1 DUOX2 DUOXA2 DUSP23 DVL2 DYNC1H1 DYNC2H1 DYRK1A DYSF EARS2 ECE1 ECI1 ECM1 ECM2 EDA2R EDARADD EDNRB EFCAB5 EFHC1 EFHC2 EFR3A EGFR EGLN1 EIF2AK3 EIF2B3 EIF2B5 EIF4G1 ELN ELP1 ELP2 ELP4 EMC4 EME1 ENAM ENO1 ENO3 ENPP1 EP300 EPB41 EPB41L1 EPB42 EPC2 EPCAM EPHA2 EPHA5 EPHB2 EPHB6 EPHX1 EPHX2 EPM2A EPX ERBB2 ERBB3 ERBB4 ERCC2 ERCC3 ERCC4 ERCC5 ERCC6 ESPN ESR1 ESR2 ESS2 ETFB ETHE1 ETNPPL EVC EVC2 EVI5 EXO1 EXOC4 EXOC8 EXPH5 EYS F12 F13A1 F13B F2R F2RL1 F5 FAH FAM161A FAM20A FAM20C FAM8A1 FAN1 FANCA FANCC FANCD2 FANCG FANCI FANCM FARP2 FARS2 FAT1 FBH1 FBLN1 FBLN5 FBN1 FBN2 FBN3 FBP1 FBXL6 FBXO10 FBXO7 FCGR3A FCGR3B FCN2 FCRL3 FECH FEN1 FERMT1 FERMT3 FGD3 FGD4 FGF1 FGF14 FGFR1 FGFRL1 FIG4 FKRP FKTN FLCN FLG FLNA FLNB FLNC FLT1 FLT4 FLVCR1 FLVCR2 FMN1 FMN2 FMO2 FMO3 FN1 FN3K FOXL2 FOXN1 FOXRED1 FPR2 FRAS1 FREM1 FREM2 FREM3 FRMD6 FRMPD4 FRY FRZB FSCN2 FSHR FTCD FUT2 FUT3 FUT7 FUZ FYCO1 FZD4 FZD6 FZD9 G6PC2 GAA GAB2 GABRA6 GABRD GABRG2 GABRR2 GAD2 GAK GAL3ST3 GALK1 GALNT12 GALNT18 GALNT3 GALNT9 GALP GALR1 GAN GAS6 GATA5 GATAD1 GBE1 GC GCDH GCM2 GCNT2 GDAP1 GDF1 GDF9 GDNF GEMIN4 GFI1 GFI1B GFM1 GGT1 GGT5 GH1 GHR GHRL GIGYF2 GIMAP8 GJA1 GJA4 GJA8 GJB4 GJB6 GJC2 GLB1 GLE1 GLI1 GLI2 GLI3 GLIS3 GLO1 GLYCTK GNAI3 GNAS GNAT1 GNAT2 GNB1L GNPTAB GNRHR GOLGA3 GOLGA5 GON4L GOSR2 GP2 GP6 GPANK1 GPATCH8 GPI GPR179 GPRIN3 GPSM2 GPT GRID1 GRIK2 GRIN2A GRIN3A GRK4 GRK5 GRM1 GRM5 GRM6 GRM7 GRM8 GSDMB GSE1 GSN GSPT1 GSTM1 GSTO2 GTF2E1 GUCY2C GUSB GYS1 GYS2 HABP2 HADH HADHA HADHB HAGH HAMP HAND1 HARS1 HARS2 HAS1 HAVCR1 HBS1L HCLS1 HCN2 HCN4 HCRTR1 HCRTR2 HDLBP HEXA HEXB HEY1 HFE HIF1A HIP1 HJV HK1 HLA-B HLA-C HLA-DPB1 HLA-DQA1 HLA-DRB1 HLA-E HLA-G HLX HMCN1 HMMR HMX1 HMX2 HNF1A HOGA1 HOMER2 HOXA10 HOXD4 HPD HPGD HPS1 HPS3 HPS4 HPS5 HPS6 HPSE2 HR HRC HRG HROB HS1BP3 HS6ST1 HSD17B1 HSD3B7 HSF4 HSP90B1 HSPA1L HSPG2 HTR1B HTR3A HTR3B HTR6 HTRA2 HTT HUS1B HYCC1 HYDIN ICAM1 ICAM5 ID3 IDH1 IFIH1 IFNL3 IFRD1 IFT122 IFT140 IFT43 IFT54 IFT80 IGF1R IGF2R IGFALS IGFBP5 IGHMBP2 IGLL1 IHH IKBIP IL10RB IL11RA IL16 IL17RA IL17REL IL1R1 IL20RA IL23R IL3 ILK IMMT IMPG2 INF2 INPP5E INSIG1 INSR INVS IQCE IQGAP1 IQGAP3 IRAK3 IRAK4 IRF4 IRF8 IRS1 IRS4 ISCU ITGA11 ITGA2 ITGA2B ITGA3 ITGA7 ITGAE ITGB2 ITGB4 ITIH3 ITIH4 ITPR1 ITPR3 ITSN2 IVD JAG1 JAG2 JAK2 JAK3 JCAD JMJD1C JPH3 JRK KALRN KANK1 KARS1 KAT6B KBTBD13 KCNA3 KCNA5 KCND2 KCNE1 KCNE2 KCNH2 KCNJ10 KCNJ11 KCNJ5 KCNK18 KCNMB1 KCNQ1 KCNS1 KCNT1 KCNV2 KCTD13 KDM5A KDM6A KDM6B KDR KIAA0232 KIAA0319 KIAA1549 KIF17 KIF1A KIF1B KIF21A KIF5A KIF6 KIF7 KIFAP3 KISS1 KITLG KL KLF10 KLHL1 KLHL10 KLK3 KMT2A KMT2C KMT2E KNL1 KRIT1 KRT1 KRT10 KRT13 KRT14 KRT18 KRT2 KRT3 KRT6A KRT6B KRT74 KRT8 KRT83 KRT85 KRT9 L3MBTL1 LAMA2 LAMA3 LAMA4 LAMA5 LAMB1 LAMB2 LAMC1 LAMC2 LAMC3 LARGE1 LARS2 LBP LCA5 LCAT LDLR LEFTY2 LHB LHCGR LHX8 LIFR LIG1 LIG4 LIPC LIPE LIPG LIPI LIPN LITAF LMF1 LMNB1 LMNB2 LMTK3 LOX LOXHD1 LPA LPAR6 LPIN1 LPIN3 LPL LRBA LRCH1 LRIT3 LRP1 LRP2 LRP4 LRP5 LRP6 LRPAP1 LRRK2 LRSAM1 LRTOMT LTBP1 LTBP2 LTBP3 LTBP4 LTC4S LTF LTK LYST LZTS1 MACC1 MACROD2 MAD1L1 MADD MAGI2 MAMLD1 MANBA MAP2 MAP2K3 MAP3K1 MAP4K5 MAP6 MAPK8IP1 MAPKAPK2 MASP1 MASP2 MASTL MATN3 MAX MBD1 MBD4 MBD5 MBL2 MC1R MCCC2 MCEE MCF2L2 MCHR1 MCL1 MCM5 MCM6 MCOLN1 MCPH1 MDN1 MED13 MED13L MEFV MEGF10 MEGF11 MEGF8 MELTF MERTK MET METTL14 MFGE8 MFRP MGLL MIA3 MICA MICAL2 MINDY2 MINDY3 MIPOL1 MKKS MKS1 MLC1 MLH3 MLPH MLXIPL MME MMEL1 MMP14 MMP2 MMP20 MMP9 MMUT MN1 MPDZ MPHOSPH8 MPI MPL MPO MPP3 MPP7 MR1 MRE11 MRPL3 MRTFB MS4A6A MSH3 MSH4 MSH5 MSH6 MSR1 MSX1 MTFMT MTHFD1 MTMR12 MTMR2 MTMR9 MTPAP MTR MTRFR MTUS1 MUC1 MUC13 MUC2 MUC4 MUC5B MUC6 MUC7 MUSK MUTYH MVK MX1 MYB MYBPC3 MYCBP2 MYH11 MYH13 MYH14 MYH15 MYH2 MYH3 MYH6 MYH7 MYH8 MYH9 MYLIP MYLK MYLK2 MYO15A MYO18B MYO1A MYO1C MYO1E MYO1F MYO3A MYO5A MYO5B MYO6 MYO7A MYO7B MYO9B MYOC MYOCD MYOF MYOM1 MYOT MYPN MYT1 MYT1L NAGA NAIP NAPRT NAT1 NAV2 NBAS NBEA NBEAL2 NBN NBPF1 NCAPD2 NCF2 NCF4 NDUFA1 NDUFA10 NDUFA12 NDUFA9 NDUFAF1 NDUFAF7 NDUFB9 NDUFS1 NDUFS4 NEB NECTIN1 NECTIN4 NEDD9 NEFH NEFM NEGR1 NEK1 NEK8 NELL1 NEUROD1 NEXMIF NEXN NF1 NFATC4 NFIA NGF NHERF1 NHS NIN NIPBL NISCH NKX2-5 NKX3-1 NKX3-2 NLRP1 NLRP12 NLRP7 NLRX1 NMU NOD1 NOD2 NODAL NOP10 NOS1 NOS3 NOTCH1 NOTCH2 NOTCH3 NOTCH4 NPAS2 NPAT NPC1L1 NPFFR2 NPHP1 NPHP3 NPHP4 NPHS1 NPHS2 NPL NPR1 NPR2 NPR3 NQO1 NQO2 NR0B1 NR1H2 NR1I2 NR2F1 NRG1 NRP2 NRXN1 NRXN3 NSD1 NSD2 NT5C3A NT5E NTRK1 NUAK1 NUDT1 NUP62 NXNL1 OAS1 OBSCN OBSL1 OCA2 ODAD1 ODC1 OGDH OGG1 OLFM2 OPA1 OPLAH OPN4 OPRM1 OPTC OR4X1 ORC1 ORC6 OSMR OTC OTOF OVGP1 OXCT1 P2RX7 P2RY11 P3H1 P3H2 PABPC4L PACS1 PADI4 PAH PAK5 PALLD PALM2AKAP2 PANK2 PASK PAX1 PAX2 PAX3 PAX4 PAX5 PAX9 PC PCARE PCCA PCCB PCDH15 PCDHA10 PCDHA13 PCDHB16 PCDHB4 PCK2 PCM1 PCNT PCOLCE PDE11A PDE4B PDE4D PDE6A PDE6B PDE6C PDE6H PDGFB PDGFRA PDHA1 PDHX PDLIM3 PDLIM5 PDSS2 PDYN PDZD7 PER1 PER3 PEX10 PEX11B PEX12 PEX14 PEX16 PEX26 PEX5 PEX6 PFAS PFKM PGAM2 PGAP6 PGBD1 PGR PHF3 PHKA2 PHKB PHYH PIGA PIGN PIGO PIK3C2G PIK3CD PIK3R2 PIKFYVE PIP5K1C PITX1 PIWIL4 PKD1 PKD1L1 PKD2 PKHD1 PKM PKP1 PLA2G2A PLA2G6 PLAT PLAU PLAUR PLCB1 PLCB2 PLCB4 PLCD4 PLCE1 PLCG2 PLEC PLEKHA1 PLEKHG4 PLEKHG5 PLG PLIN4 PLOD1 PLOD3 PLP2 PLTP PLXNB1 PLXND1 PML PMP22 PNKD PNKP PNLIP PNPLA2 PNPLA3 PNPLA6 POC1A POLA1 POLB POLE POLG POLG2 POLH POLR1G POLR3B POMGNT1 POMT1 POMT2 PON1 PON3 POP1 POR POU2AF3 POU5F1 PPARG PPARGC1A PPARGC1B PPM1D PPP1R15B PPP1R1A PPP1R3A PPP2R1B PPP2R2B PRDM2 PRDM5 PRF1 PRG4 PRICKLE1 PRKCSH PRKDC PRKN PRKRA PRMT9 PRND PROCR PRODH PROM1 PROZ PRPF39 PRPF6 PRPH PRRT2 PRSS1 PRSS12 PRX PSEN1 PSMB8 PSMB9 PSPH PSPN PTCD1 PTCH1 PTCH2 PTGIS PTGS1 PTH1R PTPN1 PTPN13 PTPN14 PTPN21 PTPN22 PTPN6 PTPRC PTPRCAP PTPRD PTPRQ PTPRT PTPRZ1 PYCR1 PYGL PYGM RAB33B RAB3GAP2 RAD50 RAD51C RAD54B RAD54L RAD9A RAET1L RAG1 RAG2 RAI1 RANBP2 RAPSN RARS2 RASA1 RBBP8 RBM20 RBMXL2 RBP3 RD3 RDH5 RECQL4 RELN REN REST REV3L RFX2 RFX5 RFX6 RGS5 RGS9 RHBDF2 RHPN2 RIC1 RIMS1 RIMS3 RIN2 RIPK4 RNASE3 RNASEL RNASET2 RNF135 RNF170 RNF213 ROBO2 ROBO3 ROGDI ROR2 ROS1 RP1 RP1L1 RP2 RPGR RPGRIP1 RPGRIP1L RPH3AL RPN2 RPS15 RRH RSPH4A RTN4RL1 RTTN RUBCN RUNX1 RUNX2 RXFP2 RYR1 RYR2 RYR3 S1PR1 SACK1H SACS SALL1 SALL4 SAMD9 SAR1B SBF1 SBF2 SCARF2 SCG2 SCG3 SCN3A SCN4A SCN5A SCN8A SCN9A SCNN1A SCNN1B SCNN1G SCO1 SCRIB SCUBE2 SDC3 SDHA SEC23A SEC23B SECISBP2 SELENON SELP SELPLG SEMA4G SEMA6D SEPSECS SEPTIN9 SERAC1 SERPINA1 SERPINA3 SERPINB3 SERPINC1 SERPIND1 SERPINF1 SERPINI1 SETBP1 SETD2 SETD5 SETDB2 SETX SEZ6 SEZ6L2 SFTPA1 SFTPC SGSH SH2B3 SH3BP2 SH3GL1 SH3PXD2B SH3TC2 SHANK1 SHANK3 SHBG SHROOM3 SHROOM4 SI SIGLEC14 SIGMAR1 SIL1 SIPA1 SIRT3 SIX3 SIX5 SIX6 SKI SKIC2 SKIC3 SLBP SLC10A2 SLC12A1 SLC12A3 SLC14A1 SLC14A2 SLC15A4 SLC16A2 SLC17A3 SLC18A1 SLC1A1 SLC22A11 SLC22A12 SLC22A3 SLC24A1 SLC24A4 SLC25A12 SLC25A13 SLC25A3 SLC26A1 SLC26A2 SLC26A3 SLC26A4 SLC26A5 SLC26A6 SLC28A1 SLC29A1 SLC29A4 SLC2A2 SLC2A9 SLC30A5 SLC30A8 SLC34A2 SLC34A3 SLC35A1 SLC37A4 SLC39A4 SLC39A5 SLC3A1 SLC41A1 SLC45A2 SLC49A4 SLC4A1 SLC4A3 SLC4A4 SLC52A3 SLC5A2 SLC6A11 SLC6A12 SLC6A19 SLC6A2 SLC6A20 SLC6A5 SLC7A10 SLC7A2 SLC8A1 SLCO1B3 SLCO1C1 SLCO2A1 SLIT3 SLX4 SMAD4 SMAD6 SMARCA2 SMARCAL1 SMC1B SMOC2 SMPD1 SNAP29 SNAPC4 SNCAIP SNRK SNRNP200 SNTG1 SNTG2 SNX19 SOCS1 SORBS1 SORCS1 SORD SOS1 SP8 SPAG17 SPAST SPATA13 SPECC1L SPG11 SPG7 SPINK5 SPINT2 SPP1 SPRY2 SPTA1 SPTAN1 SPTB SPTBN2 SPTLC1 SPTLC2 SQSTM1 SRCAP SREBF1 SREBF2 SRP72 SRPX SSH1 ST14 ST3GAL6 STAT2 STAT3 STAT4 STEAP4 STIL STIM1 STK39 STK4 STRA6 STRC STRN STS STX11 STX16 STXBP1 STXBP2 SUCLA2 SUCLG1 SUGCT SULF1 SUMF1 SUOX SV2B SYN1 SYNE1 SYNE2 SYNM TAF1C TAL1 TALDO1 TAP1 TAPBP TAS1R1 TAS1R3 TAS2R16 TBC1D1 TBC1D23 TBC1D24 TBC1D4 TBR1 TBX10 TBX15 TBX2 TBX5 TBX6 TBXA2R TBXAS1 TCF3 TCF7L1 TCIRG1 TCN1 TCOF1 TCTN1 TDO2 TECPR2 TEK TENM4 TENT4A TEP1 TET1 TF TFAP2A TFG TFR2 TG TGFB3 TGFBR1 TGFBR3 TGM1 TGM2 TGM5 TGM6 THADA THBS1 THBS2 THBS4 THRB THSD7A TICAM1 TINF2 TJP2 TLL1 TLR10 TLR2 TLR4 TLR5 TMC1 TMC6 TMC8 TMEM231 TMEM237 TMEM43 TMEM67 TMIE TMPO TMPRSS15 TMPRSS3 TMPRSS5 TMPRSS6 TNC TNFAIP3 TNFRSF11B TNFRSF13B TNFRSF13C TNFRSF1B TNFRSF4 TNFSF11 TNS3 TNXB TOP1 TOP1MT TOPORS TP53AIP1 TP53BP1 TPH1 TPI1 TPO TPRN TRAF3 TRAF3IP2 TRAPPC9 TRDN TREH TRERF1 TRHR TRIB3 TRIM17 TRIM21 TRIM32 TRIM37 TRIO TRIOBP TRIP11 TRMT1 TROAP TRPC4 TRPC5 TRPM1 TRPM2 TRPM3 TRPM6 TRPV3 TRPV4 TRRAP TSC1 TSC2 TSEN2 TSEN54 TSHZ1 TSPAN17 TSPEAR TTBK2 TTC21B TTC8 TTF2 TTI2 TTLL11 TTN TTR TUBA8 TUBB2B TUBGCP5 TUBGCP6 TULP1 TUSC3 TXNRD2 TYK2 TYR TYRP1 UBN2 UBR1 UCP3 UGT1A9 UGT2B10 UGT2B15 UGT2B17 UGT2B7 UMOD UMPS UNC119 UNC13D UNC5C UNC80 UNG UPB1 UPK3A UROC1 UROD USH1C USH2A USP24 UTP4 UTRN UVSSA VAMP7 VANGL1 VAV3 VCAN VIL1 VNN1 VPS13A VPS13B VPS33B VPS37A VSX1 VWF WASHC4 WDFY3 WDFY4 WDPCP WDR35 WDR36 WDR45B WDR81 WFS1 WHRN WIPF1 WNK4 WNT10A WNT10B WNT5A WRAP53 WRN WWOX XDH XPC XPO5 XRCC1 XRCC3 XRCC4 XRCC5 YARS2 ZBTB24 ZBTB41 ZC3H3 ZCCHC8 ZEB1 ZEB2 ZFAT ZFHX3 ZFHX4 ZFP69 ZFPM2 ZFYVE26 ZFYVE27 ZIC2 ZKSCAN5 ZMPSTE24 ZMYM2 ZNF202 ZNF213 ZNF311 ZNF335 ZNF41 ZNF423 ZNF469 ZNF577 ZNF592 ZNF600 ZNF627 ZNF638 ZNF750 ZNF778 ZNF81 ZNF813 ZPBP2

Column: Table11.XLS-indel_tier1-geneList
Caption: mutations are found in Supplemental files Tier-1 SNV (Table S10) and Tier-1 Indels (Table **S11**)  Genetic details for all Tier-1 indels  Click here for additional data file
Genes (159): ABCA7 ABCC2 ACR ADAM33 ADGRV1 AGL ALDOB ANGPTL4 ANKRD26 ARL13B ATP10D ATP2A1 ATP7B ATR BFSP1 BHMT BNC2 BRCA2 BTNL2 C4A CARD8 CASP5 CCDC39 CD1A CD22 CD33 CD36 CEP164 CEP290 CEP63 CFHR5 CFTR CHRNG CLTCL1 CNGB3 COL18A1 COL6A2 CUBN CYP26C1 CYP2D6 CYP3A43 CYP3A5 DCN DDR1 DNAH9 DNASE1 DOLK DRD4 DSC2 DUOX2 DYNC2H1 ECM2 EFCAB5 EGF ERAP1 EVC EXO5 EYS EZH2 F10 FAN1 FANCD2 FBXL6 FCN3 FKBP14 FOXRED1 FREM2 GCKR GJB2 GJB4 GON4L GP6 HMCN1 HMGCR HSF4 HSPB1 IL3 IQCB1 IQGAP3 IRX4 ITGA3 ITIH4 KCNJ1 KIF17 KMT2C LAMA2 LIPC LPA MC1R MEGF11 MELTF MICA MMEL1 MMP1 MMP13 MYB MYOM1 NEFL NIPSNAP3A NOD2 NOTCH4 NQO1 NRP2 OBSCN OCLN PACRG PASK PCDHB4 PCSK9 PDE11A PIWIL3 PIWIL4 PKHD1 PLA2G7 PNPT1 PON3 POU6F2 PPP1R3A PPP2R2C PRKDC PRKN PSORS1C1 PYGM RECQL4 RELN RIN2 RNASEH2B RNF135 RNF168 ROM1 RP1L1 RP9 RRM2B RXFP2 SLC26A4 SLC36A2 SLC6A13 SLCO1B3 SPECC1L SPG11 SPR SYNE2 SYNGAP1 SYNM TAPBP TET2 THBS4 TK2 TMC8 TMPRSS3 TMPRSS5 TP53AIP1 TRPV4 TSHZ1 TSPEAR UVSSA XRCC3 ZBTB24 ZNF813

Column: Table11.XLS-indel_tier1-Gene_name
Caption: mutations are found in Supplemental files Tier-1 SNV (Table S10) and Tier-1 Indels (Table **S11**)  Genetic details for all Tier-1 indels  Click here for additional data file
Genes (80): ABCC2 ADGRV1 AGL ALDOB ANKRD26 ARL13B ATP2A1 ATP7B ATR BRCA2 CCDC39 CD36 CEP290 CFTR CHRNG CNGB3 COL18A1 COL6A2 CUBN CYP2D6 CYP3A5 DCN DNASE1 DRD4 DSC2 DUOX2 DYNC2H1 EGF EVC EYS EZH2 F10 FANCD2 FCN3 FOXRED1 FREM2 GCKR GJB2 GJB4 HMCN1 HMGCR HSF4 HSPB1 IQCB1 ITIH4 KCNJ1 LAMA2 LIPC MC1R MMP1 MMP13 NEFL NOD2 NQO1 OCLN PCSK9 PDE11A PKHD1 PPP1R3A PRKN PYGM RECQL4 RELN RNASEH2B RNF135 RNF168 ROM1 RP1L1 RP9 RRM2B SLC26A4 SLCO1B3 SPECC1L SPG11 SPR SYNE2 TET2 TK2 TMPRSS3 TRPV4

Column: Table14.XLSX-Sheet1-Unnamed_8
Caption: Tables S10–S13 show genetic details of the variant calling of all types and Table **S14**  Tier-1 SNVs and indels for which no phenotypic match was evident  Click here for additional data file
Genes (68): ALAS2 ALK ANKRD26 ASXL1 BCAP31 BCO1 BRCA2 CARD14 CCNQ COL6A2 COL8A2 COMP CRYBA4 DCN DES DNASE1 DPP6 DSC2 EDN3 EFHC1 EVC EZH2 FREM1 GJB2 GJB4 HBM HSF4 HSPB1 KRT83 LDLR LPA MC1R MMP13 MSR1 MYBPC3 MYO1A MYOC NBAS NEFL NOD2 NOL3 PCSK9 PDE11A PITPNM3 PLCB4 POLR1C POU6F2 PPP1R3A PRPH RAD21 RASA1 RNASEL RNF135 ROM1 RP1L1 RP9 RRM2B SACK1H SLC6A2 SLCO1B3 SPECC1L SPR SYNE2 TRPA1 TRPV4 TSHZ1 TTF2 TTN

Column: Table7.DOCX-0-Gene
Caption: Tier-2 SNVs in AD or AD/AR genes, we observed 42 with phenotypic matches (Table **S7**)  Number of autosomal dominant genes or dominant/recessive genes with Tier-2 single nucleotide variants for which there was a match (shown in bold) with phenotype in a Biobank participant. A total of 1091 variants of this type were noted and this was the subset with any phenotypic overlap or match. The other 1006 are not shown  Click here for additional data file
Genes (31): AMPD1 ASB10 BFSP2 BRCA1 BRCA2 CFH CORIN CRYBA4 ENPP1 EPHA2 ESPN FLG FLNC FN1 KCNE2 LIPI LRP6 MC1R MED13L MET MLH3 MSH3 MYH6 MYPN NBN NEUROD1 PPARG PTCH1 RP1 RUNX1 SLC49A4

Column: Table9.DOCX-0-89_Biobank_Samples
Caption: these variants by cancer history and gender is shown in Figure 2 and Table **S9**  Distribution of 89 WES samples by cancer diagnosis and gender. Also included are metrics on Tier-1/Tier-2 SNV and INDEL along with the list of cancer predisposition genes found in the groups  Click here for additional data file
Genes (20): ABRAXAS1 APC ATM BRCA1 BRCA2 BRIP1 CDKN2A FLCN GALNT12 MSH6 MUTYH NBN PALB2 POLE PRSS1 RAD50 RAD51C SMAD4 TP53BP1 TSC2

Column: Table9.DOCX-0-89_Biobank_Samples_2
Genes (19): APC ATM ATR BRCA1 BRCA2 CDH1 CDKN2A CHEK2 GALNT12 MRE11 MUTYH NBN PALB2 POLE PRSS1 RAD50 RAD51C TP53BP1 TSC2

Column: Table9.DOCX-0-89_Biobank_Samples_3
Genes (13): APC ATM ATR BARD1 BRCA1 BRCA2 GALNT12 MRE11 NBN PALB2 PRSS1 RAD50 TSC2

Column: Table13.XLS-indel_tier2-geneList
Caption: Tables S10–**S13**  Genetic details for all Tier-2 indels  Click here for additional data file
Genes (226): ABCA13 ADNP ADRA2A AFF3 AMN ANKRD26 ANKS1A AP3B1 APOB AR ARID1A ARID1B ASCL1 ASPN ATXN1 ATXN2 ATXN3 ATXN7 AUTS2 BARD1 BCAP31 BCL9 BEAN1 BICRA BMP15 BMP2K CACNA1A CACNA1F CALR CASQ2 CBX2 CBX4 CC2D1A CCDC6 CEMIP CEP126 CEP135 CHD3 CHD7 CHST8 CITED2 CLCN2 CNBP COL18A1 COL6A5 CRB1 CTDP1 CUL7 CXCL11 CYP21A2 CYP2D6 DCP1B DISP1 DLGAP2 DOCK3 DRD4 DSPP DYSF EIF4G1 EP300 EPHB6 ESPN ETFB FANCA FEZF2 FLT1 FMN2 FMO2 FOXC1 FOXD3 FOXE1 FZD1 GAS1 GDF1 GDF15 GFM2 GIGYF2 GPX1 GSC GSE1 GSPT1 HAVCR1 HCN1 HJV HOXA1 HOXC13 HRC HTT IFT140 INPP4A IRS1 IRS2 ITPR3 JMJD1C KAT6B KCNMA1 KCNN3 KCNQ3 KDM6B KHK KIF1A KLHL1 KRAS KRT10 KRT2 KRT3 LMTK3 LOXHD1 LRIT3 LRP5 LTBP3 MAMLD1 MAPKAPK2 MCC MDN1 MED12 MEF2A MEOX2 MICAL2 MLLT3 MMRN2 MN1 MOG MSH3 MUC2 MYH13 MYLK MYT1 MYT1L NCOA3 NEFH NIPA1 NIPA2 NLRP2 NOTCH4 NR1H2 NUMBL OPA1 ORAI1 OTOF PALM2AKAP2 PBX1 PCARE PCDH15 PCM1 PDE11A PDZD7 PER1 PHOX2B PML POLG POMC PPARGC1A PRDM2 PRG4 PRKCSH PRPH2 PRRC2A PTGS1 PTPRO PTPRQ RABL6 RAD54B RAI1 RNF213 RP1L1 RPGR S100A14 SALL1 SBF2 SCRIB SEC63 SH2B3 SH3PXD2B SHANK2 SHROOM4 SLC12A6 SLC15A4 SLC23A1 SLC24A1 SLC2A2 SLC34A1 SLC35C1 SLCO2B1 SMAD6 SMAD9 SMARCA2 SMPD1 SNAPC4 SOBP SOX17 SOX5 SPTB SRCAP STK39 STRA6 STXBP3 SYN2 TACSTD2 TBP TCF3 TCOF1 TCTN1 TGFBR1 THADA THBS4 TMC1 TMIE TNFRSF11A TOX3 TRIO TRIOBP TRPM4 TSC2 TTN TWIST1 VAPB WDFY3 WDR81 WNK1 XBP1 XRCC1 YY1 ZC3H3 ZFHX3 ZFYVE26
